Paper: PMC8769893
Gene lists read by software from the paper's tables and supplementary files (Rummagene). Names were converted to human gene symbols, whatever the organism studied; row order is not kept.

Column: supptable8_bbab537.xlsx-Sheet1-Supplemental_Table_7_List_of_differentially_expressed_genes_after_SALL4_KD_in_SNU398_liver_cancer_cells_with_corresponding_SALL4_ChIP-Seq_peak
Caption: genes, 198 of which were shared with the Cut&Run overlapping genes (Figure 4H and **Supplementary Table 8**)  Click here for additional data file
Genes (414): A4GALT, ABCB10, ABCD3, ABHD15, ACTL6B, ADAMTS2, ADAR, ADCY7, AFAP1L2, AKAP5, AKAP6, AKAP9, ALDH1A1, ALX1, ANKIB1, ANKRD31, ANKRD40, ANKRD46, ANO6, ANXA4, AOX1, AP4S1, APLP2, APPBP2, ARB2A, ARFGEF3, ARHGEF3, ARID4A, ARID5B, ARL4A, ARPC5, ASAH2B, ASAP2, ASL, ATF1, ATG2B, ATOSA, ATP10D, ATXN1, ATXN7L3B, AUTS2, B3GNT2, B4GALNT1, BATF3, BBX, BCL11A, BCL11B, BCL6, BEND6, BHLHA15, BMP5, BPNT1, BPNT2, C12orf76, C1GALT1, C6orf52, CA13, CACNA2D1, CACUL1, CARF, CBFA2T3, CBS, CCDC85A, CD82, CD83, CDKN2D, CDS1, CEP95, CFAP69, CFDP1, CFLAR, CH25H, CHAC2, CHGA, CHIC2, CLIP2, CLK1, CLMN, CLOCK, CMPK1, CMTM4, CNNM4, CNOT4, CNTNAP4, COCH, COL23A1, COL26A1, COQ5, CPEB2, CPSF2, CRACD, CRIM1, CRYZ, CTSO, CTTNBP2NL, CUBN, CYP26B1, CYRIB, DCN, DCP2, DDHD1, DDIT4, DDX59, DENND6A, DEPDC1B, DESI2, DHFR, DICER1, DLX1, DNAH3, DNAH7, DNAI7, DNAJB4, DNAJC10, DOK6, DPH6, DPP4, DPYSL5, DUSP22, DYNC2LI1, EEA1, ELAC1, ELOVL6, EMB, ENAH, ENKUR, EPC1, EPHA5, ERO1A, ETFRF1, ETV1, FAM50B, FANCC, FAP, FAT1, FAT4, FBXO15, FBXO33, FHIP1A, FILIP1L, FOXA1, FOXP1, FRYL, FZD9, GABRG1, GADD45B, GATM, GBE1, GBX2, GCA, GCG, GCH1, GK5, GLI3, GLS, GLTPD2, GMPR, GNAL, GOLIM4, GPCPD1, GPER1, GPM6A, GPR135, GPR137B, GPR157, GPR63, GRIP1, GSTM4, GTF2E2, H1-6, H3C6, H4C8, HFM1, HIVEP2, HLA-E, HMGCLL1, HNRNPLL, ICA1, IDE, IFT46, IGF2BP3, INSM2, INTS2, ITGA2, ITGAV, ITGBL1, ITSN1, KAT14, KATNAL1, KCNC2, KCNMB4, KDM3A, KERA, KIAA0825, KIAA1549L, KIF5C, KLF10, KLHDC1, KRIT1, KTN1, LAMA3, LAP3, LCA5, LEF1, LMBR1, LNPK, LPXN, LRFN5, LRRC37A3, LRRC37B, LRRIQ1, LRRIQ3, LUM, LYRM7, LZTS3, MACROH2A1, MANEA, MANSC1, MAP3K13, MAP3K14, MAP3K7, MAPK6, MARK4, MAST2, MBD2, MEIS2, METAP1D, MEX3B, MICU3, MKRN3, MNS1, MOK, MRPL48, MTDH, MTMR2, MXD4, MYH14, MYPN, N4BP2, NAALADL2, NABP1, NBPF4, NBPF6, NCOA2, NDUFS4, NEK10, NFIB, NKX2-8, NLGN1, NLRP6, NMNAT3, NPEPPS, NR2F1, NR2F2, NRARP, NSMCE4A, NUPR1, NYAP1, OCA2, ODF2L, OGFRL1, OLA1, OLFM3, OSBPL3, OSBPL8, OTUB2, OTX1, P4HA1, PABPC4L, PAIP2B, PAK2, PAM, PARD3B, PARD6B, PBLD, PCDH15, PCDHAC1, PCGF5, PCMTD1, PDCD4, PDLIM1, PELO, PGF, PHC3, PIK3C2G, PIK3CB, PLAC8, PLAG1, PLBD1, PLLP, POLR3G, PPP1R16B, PPP2R5C, PPP4R4, PRKACB, PRKD1, PRL, PRPH, PSMA8, PSPC1, PSTK, PTBP2, PTPRO, RAB11A, RAB14, RAB2A, RAB6A, RARB, RASGEF1C, RASL11A, RASSF8, RERGL, RICTOR, RNF115, RSPH3, RSU1, SALL4, SAMD8, SCFD1, SCP2, SELENOH, SEMA3D, SEMA3E, SENP8, SERF2, SGK1, SH2B3, SH3RF2, SHTN1, SIX6, SLC10A4, SLC25A24, SLC35D2, SLC35D3, SLC38A9, SLC3A1, SLC7A11, SLC7A2, SLC9A2, SLC9A8, SLITRK1, SLITRK5, SMAP2, SMIM14, SMURF2, SNX12, SNX19, SPATA7, SPECC1L, SPR, SQOR, SRBD1, SRPK2, SSPN, SSR1, STK24, STK3, TAF4B, TASP1, TCTN1, TEAD1, TFCP2L1, TFDP2, THNSL1, THUMPD2, TIPARP, TMED3, TMEM171, TOGARAM1, TPD52L1, TPM1, TRMT11, TRMT13, TSHZ1, TSPAN12, TSPAN18, TTC32, TTC8, TUBA1A, TXNRD1, TYW1B, U2SURP, UBE2F, UBE2W, UBN2, UNC93B1, USP32, USP43, VIT, VPS50, WASF1, WDPCP, WDR20, WDR25, WNT2B, YAF2, YPEL2, ZBTB20, ZC3H15, ZCCHC14, ZDHHC21, ZNF267, ZNF285, ZNF32, ZNF367, ZNF397, ZNF486, ZNF571, ZNF585A, ZNF618, ZNF730, ZNF821, ZNRF1, ZSWIM2

Column: supptable1_bbab537.xlsx-Sheet1-Unnamed_3
Caption: factor (TF) datasets from differing TF families, across four cell lines from ENCODE [37] (**Supplementary Table 1**)  Click here for additional data file
Genes (16): ATF4, CEBPB, CTCF, GATA1, JUN, JUND, MAFF, MAX, MEIS2, MYC, REST, RUNX1, SPI1, TF, YY1, ZBTB33

Column: supptable2_bbab537.docx-0-Transcription_Factor
Caption: performed on distributions of position distances with ***P < 0.001, ****P < 0.0001; see **Supplementary Table 2**  Click here for additional data file
Genes (10): ATF4, CEBPB, GATA1, JUN, MAFF, MAX, MEIS2, RUNX1, SPI1, ZBTB33
